Paper: PMC11446478
Source: Rummagene, which extracts columns of genes from supplementary tables. Genes are given as human symbols even where the study used another organism, and not in the table's order.

Column: NIHMS2005299-supplement-supplementary.docx-0-Starter
Genes (146): ABL1, AKT1, ARRB1, ARRB2, ATG5, ATP6V1F, ATXN3L, BMPR1B, BRAP, BUB1B-PAK6, CAMK2B, CAMK2D, CAMK2G, CARD9, CCL23, CCL25, CCR5, CCR9, CDC42, CTBP1, CTSK, CTSW, CXCL2, DUSP5, EPHA8, EPHB1, FGF20, FGF22, FGFR3, FNBP1L, GDF6, GNA13, GNAI1, GNAQ, GNG10, GNG11, GNG13, GNG5, GNG7, GNGT1, GREM2, GRK1, GRK2, GRK3, GRK4, GRK5, GRK7, GRM2, HLA-A, HRAS, HSD17B10, HTT, IFNA4, IFNA8, IFNB1, IGF1R, IKBKB, IL12A, IL15, IL17D, IL19, IL2, IL21, IL3, IL6, IL7, INS, INSR, IRAG1, ITGAM, ITGB1, JAK2, KDR, LAMC1, LEFTY2, LIMK1, LRPAP1, MAP2K6, MAP4K1, MAPK1, MAPK11, MAPK12, MAPK13, MAPK14, MAPK3, MAPK8, MAPKAPK5, MAPT, NTRK2, NUMB, OR14A2, OR2T5, OR3A2, OR4K1, OR4N2, OR5AL1, OR5AP2, OR6C68, OXT, PAK1, PAK2, PAK4, PAK5, PIK3R3, PLCB4, PPP1CA, PPP1CB, PPP1CC, PPP1R1B, PPP1R3C, PPP2R1A, PPP2R1B, PPP2R2A, PPP2R3B, PPP2R5C, PRKACA, PRKACB, PRKACG, PRKAR1B, PRKCG, PRKG2, PRL, PSEN1, PSEN2, PTPN5, PTPRJ, ROCK1, ROCK2, RPS6KA2, SFRP1, SHC1, SNCA, SOCS1, SOD1, SRC, TARDBP, TBP, TCL1A, TLR6, TNFRSF11A, TRAF2, TSHB, VIP, WIF1, WNT7A, YWHAQ

Column: NIHMS2005299-supplement-supplementary.docx-0-Receiver
Genes (172): ABL1, ADORA2A, AKT1, ARHGEF6, ARHGEF7, ATF4, BCL2, BECN1, BIRC2, BMPR1B, BRAF, BTK, BUB1B-PAK6, CACNA1D, CACNA1F, CACNA1S, CACNA2D2, CACNG2, CACNG8, CALCOCO2, CALML4, CAMK2B, CASP1, CCR3, CCR5, CCR7, CCR8, CCR9, CD44, CD8B, CDC25B, CHRM2, CLEC7A, CNTFR, CREB1, CREB5, CRHR2, CTNNB1, CX3CR1, CXCR4, CXCR6, DNMT3A, ELK4, ERBB3, ERN1, FGFR3, FLNB, FOS, FOXO1, FOXO3, FOXO6, FOXP1, FZD9, GDF6, GNAL, GNB1, GNB3, GNB4, GNG13, GNG4, GNG7, GRIN2A, GTF2B, HSPB1, IFNAR1, IFNGR1, IFNGR2, IL10RA, IL20RB, IL23R, IL2RB, IL4R, IL9R, ITPR1, ITPR3, JAK3, KCNK3, KCNMB4, KRAS, KSR2, LAMTOR2, LIMK2, LIPE, LRP1, MAP1LC3A, MAP2K1, MAP3K11, MAP3K3, MAPK1, MAPK13, MAPK3, MAPK9, MAPKAPK3, MAPKAPK5, MAX, MRAS, MT-ND6, MYC, MYL7, MYLK, NDUFA1, NDUFA6, NDUFB10, NDUFB11, NDUFB4, NDUFB5, NEFM, NFKBIB, NOTCH3, NR1H2, NRAS, OCLN, OR10G8, OR10H1, OR13C4, OR2AG2, OR2F1, OR2F2, OR2G3, OR4D2, OR4E1, OR4K2, OR51A2, OR52K1, OR56A1, OR5AU1, OR5H2, OR5T2, OR6C74, OR6M1, OR8B2, OR8H3, OSMR, PDE4A, PIK3CA, PIK3CD, PIK3R1, PIK3R2, PIK3R3, PIP4K2B, PIP5K1A, PLA2G4C, PLA2G4D, PLCB3, PLCB4, PLCG1, PRKACG, PTK2, RAC3, RAF1, RAP1B, RASA1, RIPK2, RPS6KA1, RPS6KA5, SDHD, SHC1, SHC3, SLC25A5, SMAD9, SOS2, STAT5A, TCF7, TGFB2, TP53, TUBB8, ULK2, WNT10A, WNT3, WNT7A, XCR1, XIAP

Column: NIHMS2005299-supplement-supplementary.docx-2-Starter
Genes (15): CAMK2G, CCR5, CTSW, GREM2, GRK3, IL12A, IL17D, LEFTY2, LIMK1, MAP4K1, MAPK11, OR4N2, PRKACB, PTPN5, ROCK1

Column: NIHMS2005299-supplement-supplementary.docx-2-Receiver
Genes (15): CASP1, CDC25B, CXCR6, FLNB, GDF6, GNB3, GNG13, IL23R, IL2RB, LIMK2, MAP3K11, MAPK3, OR8H3, TGFB2, XIAP
